Paper: PMC7958896
Gene lists read by software from the paper's tables and supplementary files (Rummagene). Names were converted to human gene symbols, whatever the organism studied; row order is not kept.

Column: peerj-09-10998-s002.xls-analysis-Sample_Name; peerj-09-10998-s002.xls-analysis-Sample_Name_1
Caption: qPCR raw data  Click here for additional data file
Genes (6): C2 C3 C4A C5 CD4 SLC25A5
